Paper: PMC6297164
Source: Rummagene, which extracts columns of genes from supplementary tables. Genes are given as human symbols even where the study used another organism, and not in the table's order.

Column: 41598_2018_36214_MOESM1_ESM.docx-0-Supplemental_Table_1_List_of_qPCR_Primers
Caption: with the primers of the genes of interest designed with Primer3 program (Supplementary Table **S1**)  Suppl Table 1S
Genes (9): BRAF, EGFR, GAPDH, KRAS, MAP2K1, MAP2K2, MAPK3, NRAS, RAF1
